Source: Rummagene, which extracts columns of genes from supplementary tables. Genes are given as human symbols even where the study used another organism, and not in the table's order.

Genes (16): CALM3 CNKSR1 DYRK1A FHL1 FLOT1 GAB1 GIT1 IQGAP1 IQGAP2 IQGAP3 KSR1 KSR2 PEA15 RGS12 RGS14 WDR83
Column: biomolecules-13-01555.nxml--Scaffold_Name

Paper: PMC10605237
